Paper: PMC10916876
Source: Rummagene, which extracts columns of genes from supplementary tables. Genes are given as human symbols even where the study used another organism, and not in the table's order.

Column: mbc-35-mr2-s003.xlsx-S5-Unnamed_1
Genes (49): ATF4 DOT1L SLC2A1 KRAS SUZ12 AKT1 CCND1 PIK3CA RHOA PRDX1 PTK2 YAP1 CDK4 RAF1 COX5B TXN ERBB2 EZH2 ARID1B BCL2L2 STAT3 ERBB3 BRD4 CTNNB1 EGFR MTOR CSNK1A1 POLR2D GPX4 MYC PPIB JAK3 EGLN1 MAPK1 PSMA1 RAC1 SMARCB1 AURKB GLS CCNE1 KIF11 ITGAV BCL2 BRAF CDK2 BRCA1 CHEK2 MCL1 SDHB
